Gene lists read by software from the paper's tables and supplementary files (Rummagene). Names were converted to human gene symbols, whatever the organism studied; row order is not kept.

Genes (44): ADARB1 AGPAT2 AOC3 AOX1 BCAT2 BNIP3 CAMK1 CEBPA CHCHD7 CLCA2 CLU COL15A1 DDIT4L ECHDC1 EPDR1 ETFB FADS1 FRMPD1 GALT GLIPR2 HLA-DMA IFI27L1 LRP8 MAOA MET MYOF NAMPT NRXN2 PCDH19 PITPNC1 PLIN5 PLS3 POLK PPARG PREX1 RAB13 SDK1 SLC41A1 SPARC SV2A TRIM22 UROS VILL ZNF589
Column: 41467_2025_63880_MOESM1_ESM.pdf-98-C11orf98

Genes (43): AIFM2 ANK3 BLTP3A COL3A1 CYP2U1 DEFB1 FADS2 GASK1B GFOD1 HSD17B12 ICAM3 KCNAB1 KLHDC8B LFNG LIPE LRRC9 MAP3K20 MDGA1 MMP13 MPZL1 NFASC NREP PAX5 PLPP1 POR PTK2B RANBP3L RRAGD SLC12A3 SLC25A25 SPAG1 SSBP2 STARD13 TGFBR2 TIMP2 TMEM38B TMTC2 TRAP1 TSPAN6 VLDLR ZFPM2 ZNF436 ZNF703
Column: 41467_2025_63880_MOESM1_ESM.pdf-99-CHD7

Genes (44): AAK1 ACADS ACSL5 ADIRF ANXA2 CACNA1E CAV3 CNTFR DDR2 DHCR7 DSE DUS2 F11R FZD4 GATB GXYLT2 HCAR3 HEPN1 ICA1 IFI44 ITPR1 LETMD1 MAP1A MAP3K1 NFIL3 NLRC5 PDK1 PHOSPHO2 PIP5K1B RAB19 RGS7BP RTL9 SEL1L3 SELENOI SHB SLC43A2 SMAD6 SPEF2 STOM TMEM200A TRAF3 TRIM69 UQCRFS1 ZEB1
Column: 41467_2025_63880_MOESM1_ESM.pdf-100-CPNE2

Genes (46): ACY1 ADAMTS15 ALDH9A1 ARK2C CCDC9B DBI DFFA ECHDC3 EHD1 ESR2 ESYT1 HMGCS1 HOXB8 HTT INHBB ITIH1 KRT14 MCF2L2 MCUB MMP28 MRC2 MTARC2 MYZAP NDUFB9 NFU1 NID2 PFKFB1 PLS1 PNRC1 RAB20 RIC3 RILP RTN4RL1 SLC24A2 SNCG SSH2 ST6GAL1 SUCLA2 SVIL THRSP TMEM120A TMEM53 TTC7B WWC1 ZDHHC3 ZFP92
Column: 41467_2025_63880_MOESM1_ESM.pdf-101-BHMT2

Genes (42): ABHD6 ACP6 ANKRD53 AP1B1 CDKN2B CHPT1 CPNE8 CYREN DDX28 DOK5 ELOVL3 ENOX1 FCGRT FCRLA FGFR2 GPR180 GRHL1 GRPEL1 HIVEP3 HLA-B IARS2 LGALS3 MALSU1 MED8 MLEC NDUFS2 NKAIN3 OSGIN1 PRSS35 PTMS RAPH1 RNF13 S1PR1 SCML1 STK32A TGFB2 TMEM14B TMEM268 TNFAIP2 VEGFD XPNPEP1 ZRANB1
Column: 41467_2025_63880_MOESM1_ESM.pdf-102-DUSP10

Genes (46): ABHD12B ACER3 AMBRA1 ARSD ATP1A1 AWAT2 AZIN2 BBOX1 BDH1 C1orf115 C4B CASP1 CD44 CD83 CFAP221 CLPB COX6A1 DIXDC1 DTX3L FIGN FMOD FRMD4A FSCN1 GJB2 HCAR2 HEATR4 ISOC1 ITGA1 LONRF3 LPCAT3 MFSD12 NQO1 PCCB PDE8A PDHX PFKM PKM PMVK SC5D SERINC2 SLC25A18 SLC25A34 STAU1 SYNPO TKTL1 UQCRQ
Column: 41467_2025_63880_MOESM1_ESM.pdf-103-SORT1

Genes (45): ACSF2 ANKRD30A ARHGAP6 C1QTNF1 C1S C4A CLEC5A CPED1 CYCS DAB2 DDO EHD2 EHHADH FAM151A FRY GLUD1 GPC6 KCNE4 KIF26B LRIG3 MAGED4 MEGF9 MGAT4A NDRG1 NDUFAF2 PARP9 PLBD1 PREB PRKACA PTPN13 RRN3 SERPINF1 SH3BP1 SLC22A23 SLC25A48 SLC7A10 SPRYD4 SYNM TACC2 TANC2 TLN2 TMCC3 TUBB6 USP24 VWA5B1
Column: 41467_2025_63880_MOESM1_ESM.pdf-104-AL035078_4

Genes (43): AADAC ACYP2 ADAMTS18 ALAS1 ATP8A2 BTG2 C14orf180 CAT CCDC80 CTNNA1 CTSC EPB41L1 FGF13 GFM1 GHR GPCPD1 KLF9 LPA MAP4K4 MIDN MMAB MRAS MYL6B NXPH3 PCDHB5 PDHB PNPLA2 PPA1 PRR5 PRR5L PTGFRN RTL10 SH3TC1 SLC36A4 SOAT1 STIMATE SYNC TRPS1 TSHZ2 UQCC1 ZC3H3 ZNF395 ZNRF3
Column: 41467_2025_63880_MOESM1_ESM.pdf-105-CDC14B

Genes (43): ADAM12 BCAP31 BTD C10orf90 C1RL CBR3 CIDEC CLUH COA3 DLD DPYSL2 EXTL3 FAM117A H1-2 HFE HLA-C HP IL6ST JAK1 MAP3K9 MCCC1 ME2 MECR MKNK2 MRPL37 PBXIP1 PDHA1 PID1 PLXND1 PPP1CC RAB31 RPS6KA1 SECISBP2L SF3B4 SMIM14 SNTB2 SPTBN1 SSTR1 STRAP TMEM98 TTC28 UQCRH VAT1L
Column: 41467_2025_63880_MOESM1_ESM.pdf-106-FIBIN

Genes (45): ADAMTS1 AIG1 ANK2 APH1B ARHGEF7 CAV1 CCDC69 CIB2 COL27A1 CYP4F12 DUS1L DUSP3 ELOVL1 GLRX2 HMGN5 HOXC6 ITM2C KLF12 LAMB3 LAMC3 LARP4 LONP1 MRPS18A MSN NATD1 NAV3 NFE2L1 NIBAN2 PARP8 PLA2G3 PRDX2 SCO1 SDHAF4 SERPINH1 SH2D1B SLC9A6 SMIM13 SPRY3 SYNGR2 TMEM135 TRIM6 TRO TUBA1A WSB2 ZNF189
Column: 41467_2025_63880_MOESM1_ESM.pdf-107-AL136084_3

Genes (44): ABCC1 ABHD8 ADAM15 AGPAT4 ATP9A CACUL1 CBLB CD86 COA8 COMMD9 DCAF8 DGKQ ECM2 ENG FAM219B HIBCH HTRA1 KCNK15 KCNQ3 LAMA2 LAMC1 MAP3K12 MLH3 MRPL19 MYMX NCOA4 NIT1 NT5DC3 NTRK2 PCDHGC3 PDE8B PEBP1 PSKH1 RMDN3 RUNX1T1 SAMD9L SESN3 SLC25A23 SSTR2 STN1 SULT1A1 THSD7A WDR3 ZNF697
Column: 41467_2025_63880_MOESM1_ESM.pdf-108-DDIT4

Genes (42): ACSM6 AFG3L2 ASPH BSG CBS CD302 COL5A3 DEFB119 DEFB132 ETS1 FABP3 FAIM2 FECH GNG11 GRIN2B HTRA2 JADE2 KLF13 LDHA ME1 MGP MGST1 MRPS2 NDFIP1 NNAT NUDT19 PCDH18 PDE3A PDXP PHKG1 PNMA1 PTCH1 QPCT RBM38 RELL1 SHC1 SKAP1 SLC25A22 STAMBPL1 STIM1 TEAD2 ZNF761
Column: 41467_2025_63880_MOESM1_ESM.pdf-109-ALKBH5

Genes (42): ABCA8 ABCB10 ABHD15 ABHD5 ADCY7 ANGPT1 BCKDHB CAPN2 CEP128 CHCHD3 CISD2 CS CXCR2 DBN1 DEPP1 DOCK5 FAM110B FLNC HSD17B8 JARID2 MAP1B MARCKS MRPS14 MRPS24 MXRA8 OPHN1 PCSK9 POLD3 PPP1R3B RHOB RNF24 SH3GLB1 SLC2A1 STK10 TBL1Y TENM4 THBS1 TLNRD1 TMEM243 TSPAN3 USP25 ZNF467
Column: 41467_2025_63880_MOESM1_ESM.pdf-110-ENPP2

Genes (40): ABL1 ACAD11 AIFM1 ASCC1 ATF3 C1GALT1 CD99 CDH6 CEACAM1 CITED2 EPB41L2 EZH2 FABP4 FCRLB FEM1C FSTL1 GNAS GRK3 IGFBP3 INKA2 KIFAP3 KYAT3 MXRA7 MYL6 NOL3 PALD1 PCED1B POLR3B POMGNT1 PPP1R18 PSD3 RCL1 SEMA3G SMAD3 SRGAP1 STK38L TST UQCRC1 ZFAND5 ZNF391
Column: 41467_2025_63880_MOESM1_ESM.pdf-111-PMEPA1

Genes (46): ADGRG4 AK3 ALDH4A1 ASH2L ATP13A3 B4GALT6 BAG5 C1QA CASQ2 CCR10 CETN2 CHD3 COX17 CYP51A1 DHRS7B FAS FLT1 GPATCH11 HK2 HSPB2 IDH3A IFI30 KANK4 KLC1 LOX MAL2 MME MRPL58 NRBP2 NUDT14 OXSM PCK1 PKIA PSMA7 RAB3D RBFOX2 RNF217 SCUBE3 SH3PXD2B SIRPA SLC37A2 SNED1 SULT1B1 TBL1XR1 TWIST2 UTRN
Column: 41467_2025_63880_MOESM1_ESM.pdf-112-AC015908_6

Genes (43): ADAM18 ANGPTL2 ARHGAP1 ARMC8 ARRDC3 ATP6V0A1 ATP6V0B BLVRB BTN3A2 CCN2 COX7A2 CSK CYP4F22 DICER1 EARS2 EFNB1 FAM107B FAM20A FKBP9 GAS6 HACD2 HAUS2 HMGCS2 IQCJ-SCHIP1 MARK1 MARK2 MOSPD2 MRPL44 MSI2 NDUFC2 PKD1L2 PXN RAP2B SEPHS2 SLC5A6 SPX TMEM245 TRIM8 TRMT10C TSTD1 UBA7 VGLL3 ZFHX3
Column: 41467_2025_63880_MOESM1_ESM.pdf-113-EMP1

Genes (42): AGK AMOTL2 ANXA6 ARID5B ASAP2 ATXN2 B4GALNT1 CAND2 CCDC92 CCN1 CHD9 DENND4C FBXO27 FGF7 FOXRED1 GCLC GZF1 LBP MRPL54 MTERF1 NBL1 NBPF12 NFKBIA PPP1R1B PRORP RIN2 SALL2 SEMA4B SGCB SGK1 SH2D3C SMOC1 ST3GAL1 STAT6 TBX3 TMEM156 TPM4 TRMT2B TSC22D3 TXNRD2 USP33 VSIR
Column: 41467_2025_63880_MOESM1_ESM.pdf-114-LGALS8

Genes (45): AKR1C3 AMOTL1 ATP23 ATP5MC3 B4GALNT2 BICC1 CATSPER2 CDC42EP4 CELF2 COX5A CYP19A1 CYP4F11 CYRIB ECH1 F8A1 FAT1 FILIP1 FMC1-LUC7L2 FOSL2 GALNS GRPEL2 GSTK1 IL6R LCOR MAN1A1 MOGAT2 MRPS18B MRPS7 NDUFA3 NDUFA7 PFDN2 PHTF1 PLIN2 PRADC1 PRAM1 PTGR1 RASA1 RIMS4 SLC4A11 SOX9 SPRY1 STK38 TMEM97 TOMM5 ZNF354A
Column: 41467_2025_63880_MOESM1_ESM.pdf-115-XG

Genes (45): ACAT2 ACBD5 AHNAK ANKRD46 ATL3 ATOH8 ATP8B4 BLCAP C14orf132 CDK5RAP1 CPM CYBRD1 ECI1 EDA2R EFNB2 FNBP1L FXYD3 GABBR1 GCKR GNAQ HSD3B1 IFITM3 ITGB5 KIAA0319L LHFPL2 LMO7 LPIN1 MAGED4B MTHFD2L NUAK1 PCNX1 PEX14 PGCKA1 PHB1 POLD4 PTER SAMTOR SIGMAR1 SSBP3 SYBU THEM6 TMEM43 TMPRSS5 TTLL7 ZNF584
Column: 41467_2025_63880_MOESM1_ESM.pdf-116-GTPBP2

Genes (43): ACTB AGBL5 ARHGEF37 BCR BMP2K CACNA2D1 CD81 CDKN1C CDRT4 CENPV CITED4 COX7C CTNS DNAJA1 DNAJA3 ELMOD3 ELOVL6 FBXL17 FGF2 GIPR IDI1 IRF7 LAIR1 LNPEP LNPK LYPLA1 MCRIP2 MICAL1 MLLT11 MSRB3 NDUFS1 PICALM PPCDC PTPMT1 RTN3 SCD SEPTIN10 SLC61A1 SMARCA2 ST13 SUCLG2 TUBA4A XPNPEP3
Column: 41467_2025_63880_MOESM1_ESM.pdf-117-A4GALT

Genes (45): ADGRB2 AP4B1 B3GAT3 BCAR3 CD63 CYRIA DLST EIF4EBP3 EPHA4 FRMD4B FYN GFAP GPLD1 LILRB3 MAPK10 MEIS1 MMP19 MRPL40 MYOM1 NRIP1 PCDH10 PEAK1 PLTP POLR1E QSOX1 RAB3B RPS6KA2 SDHA SHMT2 SLC16A2 SLC44A2 SLC46A1 SNX7 STC1 TAX1BP1 TGFBI TKT TNFRSF11B TP53INP1 TSFM TSHZ3 TUBG2 VEGFC ZBTB42 ZNF251
Column: 41467_2025_63880_MOESM1_ESM.pdf-118-DNAJC12

Genes (44): ANTXR2 APLN C1QBP CLSTN2 CORO1C CYP2R1 EDIL3 EGR1 EIF4G3 ELK3 GGTA1 GYPC HCAR1 HROB IBTK JAM3 MAPK11 MRPL53 MYO5B NBN NLGN4Y NPC2 OAF PATL2 PDSS2 PLA2G4A PLCH1 PSMA2 RAI14 RBM24 RCN1 SAMD9 SKIL SLC4A7 SMPDL3A TBC1D7 TCTA TDRKH TIMM13 TNS2 TRAK1 TRIOBP UTP4 ZNF664
Column: 41467_2025_63880_MOESM1_ESM.pdf-119-PNKD

Genes (46): ADAM10 ANKRD50 ANO3 BBS2 BOK CARHSP1 CRYBG1 CXXC5 EPB41 FBN1 GMFB HDGFL2 HOXA5 HPR KBTBD11 LARP1 LTBP3 MCCC2 MED25 MMP27 MRGPRF MTCH2 NFS1 NPR3 NRCAM OGFOD1 ORAI3 PCDHB2 PCOLCE2 PPP1R15B PPP1R3D PRSS12 PTEN RPLP0 SH3BGRL SLC6A15 SLIT2 STRIT1 STYX SURF1 TMOD1 TNIP1 TRAK2 USP49 YARS1 ZNF740
Column: 41467_2025_63880_MOESM1_ESM.pdf-120-BCAT1

Genes (44): ACADL APP BOC CDV3 DDHD2 DLG4 DNAJC30 EDEM2 FABP9 FAM222B G6PD GM2A GSDMC HBP1 IFITM2 IGFBP4 KIFC3 LRP1 LRRC31 MDFIC MRPL14 MRPS10 MRPS16 NLN NPC1 PCDHGA12 PLAAT5 POLDIP2 PRICKLE1 PXK RAP1GAP RESF1 SDHB SIAE SLC19A2 SLC25A29 SLC38A6 SLX1B SMAP2 SPRED2 SQSTM1 TRIM2 TUFT1 UQCRC2
Column: 41467_2025_63880_MOESM1_ESM.pdf-121-TM7SF2

Genes (46): ABCB7 ABR AXL BASP1 BNC2 CDH2 CFAP20 CKAP4 CLSTN1 CTNNA2 DHFR DMRT2 EHBP1L1 FKBP1A GPX8 HSPA9 HSPD1 IBA57 IGFBPL1 MBOAT2 MRM3 MRPS33 NME4 OGFR OLFM2 PAWR PDE1C PDXK PLXNA3 PLXNA4 PLXNB3 PPP1R9A PRKD1 RAB11FIP3 RAB34 SANBR SERGEF SIX1 SLC3A2 STAT2 STEAP2 STS TBL1X THBS2 TMOD3 TSGA10
Column: 41467_2025_63880_MOESM1_ESM.pdf-122-CCNH

Genes (41): AKT3 BOLA2B CRISPLD1 DERL1 DMTN DNAH1 DUSP28 ETV1 FMC1 FUT8 GHITM HLA-A HOXC4 IL1R1 KLF3 KLF6 MBNL1 MCC MLST8 MPC2 MRPL34 MSX1 NDUFA9 NOP16 NR1H4 OSBPL5 PCDHGB4 PSD4 PSMB10 RRM1 RTN4 SFXN3 SLC25A11 SLC27A1 SLCO4C1 SYT15 TBC1D10B TCF7L2 TLCD1 TP53BP2 VAV2
Column: 41467_2025_63880_MOESM1_ESM.pdf-123-UBQLN1

Genes (40): ABTB1 ADGRA2 ADPGK APEX2 ATP8B2 CCDC170 CDC42EP3 CNTNAP1 CSKMT DCTN4 EPB42 FBXO33 GATD3 GNAI2 H3-3A HIPK2 KCNMA1 L3MBTL1 LACTB LIMS1 LRPPRC MEF2C MFGE8 MRPS22 NFIC NWD2 OXSR1 POMZP3 PTGIS RUSC1 SGMS1 SH2D4A SOCS3 TBC1D9 TUBB2A UQCC3 USP51 VCL ZNF300 ZNF770
Column: 41467_2025_63880_MOESM1_ESM.pdf-124-TTYH3

Genes (43): ABHD14A-ACY1 ADGRL4 AMACR APLP2 ARHGAP21 ARHGAP30 ATP6V1B2 CERT1 CTHRC1 DMGDH ERG28 FABP7 FAM149A FAM20C FASTKD5 GMCL1 GPD1L GTF3A GUF1 HEG1 HLA-F KDM5B LYNX1 MAPK9 MAST3 MRPL32 NHSL2 NXF1 ODF2L OLAH PLPP3 PPM1B RHOJ SETD9 SHMT1 SLC38A12 SLC47A1 SPDYE3 SREBF1 STUM TMSB4X WEE1 ZFYVE27
Column: 41467_2025_63880_MOESM1_ESM.pdf-125-ETV6

Genes (45): ACBD4 ANKRD40 ARHGEF10 ASAP3 BAX C5orf15 CD320 CDH11 CDK2AP1 CFAP97D2 DDB2 EDNRA ERRFI1 FAM219A FKBP7 FLOT2 JDP2 MEDAG MKX MMP14 MMP15 MRPL10 NET1 NPR2 PEX10 PLA2G2A PLK3 PSAPL1 PURB RAC3 RAMP2 RBPMS2 RCOR3 RECK SCRG1 SEPTIN7 SNAI2 SPTLC3 TMEM35A TRPM1 UNG WIPI1 YWHAQ ZDHHC18 ZDHHC9
Column: 41467_2025_63880_MOESM1_ESM.pdf-126-ITPRID2

Genes (46): ARF3 ATP5PB ATP8B1 CPNE1 CRAT CTTNBP2NL ENTPD5 FHOD1 FOXO3 GLIPR1 GOLGA6L4 HILPDA HSF4 HTR2A KLHL8 LTBP1 LYSET MC5R MRPL39 NDUFAF3 NDUFB1 NIT2 OGDH OLFML2A OSBPL1A PCF11 PDE11A PFKFB2 PLEKHA6 PTPN9 REN RPS19BP1 SFT2D2 SLC6A12 SMIM3 SNX27 SNX8 STEAP3 THRA TLN1 TMEM208 TMEM33 UBR3 WWC3 ZCCHC2 ZSWIM5
Column: 41467_2025_63880_MOESM1_ESM.pdf-127-CTNNAL1

Genes (46): ABCD3 ANKZF1 ANTXR1 ARHGEF17 ASCC2 ATP2B1 BOLA2-SMG1P6 CHI3L2 CLCN4 COL8A1 EBP EIF1AY EMG1 EMP3 ETFRF1 FARP1 FLRT2 GNAI1 GSK3B GTF3C3 HIC2 KCNH8 KRT18 LARS2 LRRC28 LRRIQ3 MID2 MRPL36 MRPL50 MRPS18C MVB12A MYCBP2 NDUFV2 NEGR1 OXTR PCDHB10 PTPN14 RPUSD4 SOX12 SOX5 TNS1 TOMM70 TPBG VCAN ZFAND3 ZMAT3
Column: 41467_2025_63880_MOESM1_ESM.pdf-128-LINC00278

Genes (41): AASS BEND7 BTG1 C11orf71 CACYBP DKK1 GAREM1 GNB4 HDAC7 HOXA11 IFFO1 IRX5 KCTD12 KLHL23 MEX3D MSC NCLN NDUFV3 NEURL2 NUMBL OR6B1 PAGE4 PHYH PLBD2 PLXNB2 PMPCB PODN POLI PTGDS PTPN4 SELENOW SEMA6D SLC9A7 STMP1 SUCLG1 TMCC1 TMCO6 TMEM131L VCAM1 WNT5B ZNF233
Column: 41467_2025_63880_MOESM1_ESM.pdf-129-C11orf1

Genes (37): ADD3 AGPS ALPK2 ARPC1B ATM CELF1 CLDN2 DCLRE1B ERAL1 FANCE GDE1 GDF11 GFRA1 GNB5 HLTF HMBS ITGBL1 KIAA0930 LYSMD4 MPST MTERF2 PAPPA PCBD1 PIERCE1 QTMAN RDH14 RECQL RPP25L RPS27L SCRN2 SEC11C SHOC2 SLC25A5 STX2 TFB2M TMBIM1 UQCR10
Column: 41467_2025_63880_MOESM1_ESM.pdf-130-DTNB

Genes (46): ABHD10 ADI1 ALG8 AMMECR1L ARFGEF2 ATP5F1E ATP5ME CBR1 COX7B CYP11A1 DOK1 ELF1 FBLN5 FZD1 GPC5 IFRD2 ITPR3 ITSN2 KLHL21 MAN2B2 MRPL38 MRPL43 MRPS25 NDUFAF1 NDUFS3 P4HA1 PCDHGB5 PCOLCE PCSK5 PRELID1 R3HDM2 RIPK1 RIPOR1 SERPINE2 SETD7 SLC25A12 SLC25A37 SLC2A10 SLC9D1 SNAI1 TENT4A TMEM238L TMEM86A TNFAIP8 TYSND1 UACA
Column: 41467_2025_63880_MOESM1_ESM.pdf-131-DDI2

Genes (43): ADAMTS2 ALDH3B1 AR ATP5PF BTBD19 BTG3 CA2 CAPN1 CARNMT1 CDKN2C CEP164 CLGN COQ7 CRYBG3 FASTKD4 FBXO9 GADD45A GALNT10 GAPVD1 GNAT3 HAUS3 IDS KCTD11 LZTS3 MRPL16 MTCL1 MYO18A NDST4 NKD2 NPIPA1 NUP88 PDK3 PLCL1 POLD2 PRAF2 SCARA3 SCMH1 SH3KBP1 SRD5A3 SYNDIG1 TRIM67 WDR7 ZHX2
Column: 41467_2025_63880_MOESM1_ESM.pdf-132-TEF

Genes (45): ABCA9 ABCC5 ACOT4 AMPH AQP11 ASIC3 ATP10D BTC EIF4E3 ETV5 GPR176 HGF HMGCL HSD3B7 JMJD7 LIPG LRRC58 MED9 MPDU1 MT-CO2 MVB12B NT5DC1 OLFML3 PLAAT3 PRKAR2A PRKAR2B PSMB7 SERINC5 SF3B5 SH3BP5 SMIM19 SMIM26 SOS1 SRPK1 SUN2 TBX15 TCF4 TIGD2 TMEM229B TRPM4 TSPAN7 UBB UBP1 VTI1B ZFY
Column: 41467_2025_63880_MOESM1_ESM.pdf-133-ERBB2

Genes (45): ACVR1 ANAPC15 ANXA4 APCDD1 ARPIN-AP3S2 CYC1 DNPEP DPM2 EFNA5 ENPP4 FNIP2 INTS3 KALRN KCNJ3 KRT16 LAMB2 LEO1 LIMS3 LYRM1 MAP3K7CL MARVELD1 MTSS1 NDUFB10 NDUFB11 NMT2 NNMT NRGN NUDT16L1 PAM PHGDH PTBP2 RASSF6 RCAN3 RFTN1 RIMS2 SH3RF2 SLC25A24 SLC2A3 SP3 SPRTN SRGN TMEM256 TPM1 TUSC3 VWA8
Column: 41467_2025_63880_MOESM1_ESM.pdf-134-ARMH4

Genes (40): ACTG1 ANAPC16 BMPR2 C1orf198 CBX6 CDK15 CLIP3 CLPTM1 CREM CYP2S1 DCAF10 DDHD1 DNMT3A DRP2 DTD2 FDFT1 FHL2 GOLIM4 GPRIN3 HEPH ITGA9 JMJD1C LTBP2 MAMLD1 MIMS1 NDUFAF7 NMB NMI PCDHGA11 RBM34 RCBTB2 SLC44A1 STOML2 SWAP70 TAF8 TOMM34 TPM2 UCP2 WNT5A ZNF493
Column: 41467_2025_63880_MOESM1_ESM.pdf-135-ELOVL4

Genes (39): ALDH6A1 AMZ2 APOD ATN1 C4orf46 CCDC71L CD68 CLMP CORO6 ESR1 F5 FAM111A FBXL5 FKBP10 FNDC1 GCDH ITPR2 MAML2 MAP7D1 NDUFB8 NKTR NPDC1 PBLD PDLIM1 PRPS2 RAVER2 RBMXL1 SERPINB9 SGTB SH3BGRL2 SLC66A3 SPATA18 SRGAP2C TAC1 TET3 TNFAIP6 WFS1 WNT2 XRRA1
Column: 41467_2025_63880_MOESM1_ESM.pdf-136-C5orf30

Genes (46): ARNT C5 COL6A1 COQ9 COX7A1 CRIM1 DAP DTX1 FBN2 FIS1 GABRR2 GFM2 GFUS GGA2 GLCE GPX3 HAGH HIGD2A LDOC1 MRPS5 NPTX2 PLPP5 PPL PRKCE PRSS50 RAB7B RBM43 RFT1 RGS11 RUNX1 SCO2 SGCE SLC17A8 SLC6A8 SPON1 ST3GAL6 TAP1 TEAD1 TEK TGFBR1 TIA1 TOM1L2 TRUB2 TTLL5 UGDH ZBTB37
Column: 41467_2025_63880_MOESM1_ESM.pdf-137-DKK3

Genes (49): ACO2 ACVR1C ADAMTS12 ARHGAP27 ARL3 B4GALT3 BBS1 BCLAF3 CALD1 CAPN5 COL7A1 DDX41 DMAC1 DPT DPYSL4 FHIT FRMD6 GSDME HOOK3 HRH1 IPO5 IRX3 ITPA KIFC2 KPNA2 KRT77 LBH LRRC8D MMP3 NBPF11 NSD2 NT5E POLN POM121 PROS1 PSMA4 PSMA5 RGL1 RPL37A SCN9A SPATS2 TCF3 TES THBS3 THTPA TPM3 TRAF5 TTI1 VKORC1L1
Column: 41467_2025_63880_MOESM1_ESM.pdf-138-CDH23

Genes (44): ABHD14A ADAT2 BDH2 CALHM5 CDC34 CDC42BPA CIAO2A CLN3 CMKLR2 COX8A CYBA DMAC2L FGFRL1 GEM GRB2 GREM1 GSN GUCY1A1 IER5L ITGA3 JADE1 KANK2 LGALS12 LMCD1 LPP MACROD2 MFSD6 MICU2 MRPL49 MYLIP NBPF10 NUPR1 OPRK1 PCED1A PEA15 PELI2 PLSCR3 PLXNB1 PRKN RIDA SLFN5 SYT17 VKORC1 ZNF503
Column: 41467_2025_63880_MOESM1_ESM.pdf-139-GULP1

Genes (43): ACLY AP3M2 ASCC3 COL1A2 CTDSP2 DLAT EFNA1 ENAH EPS15 EPS8L2 FAM114A1 FOXD1 GLIS2 HOOK2 HPSE2 IDH3B IL40 JAZF1 KAZN KCNE3 KCTD10 LNX1 MTG2 NARS2 ODF2 P4HA2 PALM PCDHB14 PDCD1LG2 PDS5B POGLUT3 PTGS1 RNASEK RRAS SEPTIN3 SIN3A TBC1D19 TGIF1 TLCD2 TMEM230 TRIM44 TTC3 TYMS
Column: 41467_2025_63880_MOESM1_ESM.pdf-140-ABHD12

Genes (44): AKAP12 ARL15 CALM1 CCNG1 CENPI CHSY1 CNN2 COPS6 COQ5 COX4I1 DCN DENND4A DGKA DOCK6 DRC8 FDX1 GBE1 GDI1 HAX1 IMMT KIF12 LMNA LOXL1 LPCAT2 LY96 MAIP1 MIDEAS MRPS28 MT2A MTARC1 NCAPD3 PARM1 PEX1 POC1B PRR16 PRTFDC1 REXO2 ROR1 SDC4 SIDT2 SLC22A15 SLC49A4 SPATA25 TMED7-TICAM2
Column: 41467_2025_63880_MOESM1_ESM.pdf-141-MARS2

Genes (44): ADAMTS6 AMBP ANKH ANKRD1 APOB ATP5F1B BCL3 BMERB1 CLIC4 DIRAS2 EIF2B3 FNTB GPBAR1 HOXC10 HPRT1 HYCC1 IFIT5 IRAK3 KCNK2 KIAA1614 LGALSL LRRC37A3 MRPS31 NEK7 NMRK1 PLEC PTBP3 RHBDL3 RNF150 RPL29 RPL36AL RRM2B SLC29A4 STARD4 TMLHE TNFSF12 TRAPPC10 TRIM24 TRIM39 VIT ZDHHC17 ZNF280B ZNF337 ZNF438
Column: 41467_2025_63880_MOESM1_ESM.pdf-142-LAYN

Genes (41): B3GALT2 BCCIP CAP2 CDH13 CDK5 COL14A1 COTL1 CYP2C18 DOCK8 EBF3 ELL2 FANCL FHOD3 GLG1 GPX4 HMGXB3 IGFBP7 LEMD3 LHCGR MANEAL MATN3 NAIP NDUFA2 NEK8 NEMP2 NHS P3H4 PCDHB15 PEBP4 PLEKHB2 PLPPR1 RASA3 RGL2 SAXO6 SELP SLC11A2 SLC25A16 SYNE2 TCAIM TMEM69 TYRO3
Column: 41467_2025_63880_MOESM1_ESM.pdf-143-DHDDS

Genes (46): AKR1C1 ALDH2 ALDOA ASB13 ATG16L2 CD36 CDK19 DCAF1 DSCC1 FAT4 FBXL7 H2AZ2 IER5 ILK ITGA11 KDELR3 LAMA5 LDAH LIAS LIFR NFIA NFYB OTOF PCMTD1 PEAR1 PHF13 PHF21A PIK3C2A PIK3IP1 PSMD8 RARRES1 RNF152 RPP40 SIRT2 SLC16A10 SPON2 SPTY2D1 TACC1 TIMM50 TRAF1 TUBB WNK1 ZHX1 ZNF219 ZNF320 ZNF70
Column: 41467_2025_63880_MOESM1_ESM.pdf-144-PCDH7

Genes (45): ASPM BLOC1S1 BRD3 C1orf50 CCNB2 CDO1 CENPE CFL1 CHST2 COL5A2 COX5B CSRNP2 DIRAS1 DTNA GPRC5C HABP4 HERC1 HGH1 IDH1 ING4 INIP KDM6B MKKS MMP1 NR3C1 NUDT5 PERP PIGM PIM2 PMPCA PRR18 PRXL2C PSMB8 RASAL2 SCPEP1 SMARCD2 SNX3 TLR3 TOX4 TRPC4AP TUFM UBAP2 VPS13B ZKSCAN8 ZNF425
Column: 41467_2025_63880_MOESM1_ESM.pdf-145-ARPC5

Genes (42): BCL7A COXFA4 EML6 FABP2 FBF1 FIG4 FXYD1 GLI3 H6PD HS3ST3B1 INPP4B JHY KDM4A MMP2 MRPL45 MTFP1 NIPSNAP2 NLGN2 NXPE3 OSBPL10 PABPC1 PGD PLCD4 RNPEPL1 SLC12A2 SLC2A12 SLC2A5 TARS2 TCEAL9 TIE1 TMEM182 TMEM218 TP53 TTLL3 TTLL4 UHRF2 USO1 USP30 VSIG10L YEATS2 YWHAG ZBTB7A
Column: 41467_2025_63880_MOESM1_ESM.pdf-146-TPCN1

Genes (43): AKAP5 APMAP BICD1 CERS5 DAAM2 DNAJA4 DRC11L EID1 F8 FASTKD2 FGD5 GLRX5 GPT HOXA7 HOXC8 ID2 IMP4 KCTD20 LENG8 LRRN3 LUC7L2 MARCO MRPL28 NAA25 NACC2 NDUFA13 PHYKPL PI16 POPDC3 PTPDC1 RCC1L RDH8 RNF141 RNF146 SERPINB7 SH3RF1 SLC37A4 SRD5A1 STAG1 STAG2 TESK1 TNFRSF19 TWSG1
Column: 41467_2025_63880_MOESM1_ESM.pdf-147-ATP5MC1

Genes (40): ADM ATP6V0D1 BTBD6 C16orf95 C6orf89 CD58 CLPP CREB3L2 CUBN DCTN1 ERAP1 FDPS FGF14 GLYAT HDDC2 LSS LY6G5B MATN2 MSANTD2 MYEF2 NDRG3 PCTP PIK3R3 PIP4P2 PLK2 RAB27A RASSF3 RBP7 RNF213 SCAP SEC23A SEC24D SLC44A5 TBC1D24 TDRD1 TRMU TRPC1 TWF2 WDR77 ZNF160
Column: 41467_2025_63880_MOESM1_ESM.pdf-148-VPS25

Genes (46): ACSBG1 ADAMTS9 ARHGEF5 ARRDC4 CDK5R1 CIMIP2A CNTNAP3B COL11A2 COPZ2 CTTN DENND1A DSTN DUSP8 EHD3 FAHD1 FAM240A FARS2 FAT3 GABARAP KLHL29 LYPD6B LYRM2 MT-ATP8 NAB2 NRXN3 PIEZO1 PILRB PLEKHG2 PPCS PPM1L PRKG1 PTP4A2 ROBO1 SLC7A8 SMYD5 SNAP23 SOD2 SRPX2 SUN1 SVEP1 TMEFF2 TMPO TRERF1 VAMP5 VPS54 ZBTB21
Column: 41467_2025_63880_MOESM1_ESM.pdf-149-AQP6

Genes (40): ABCB9 ACTL6A ADSS1 AGMO ALDH3A2 ANAPC11 APLP1 ARPC2 ATP1B1 AZIN1 BMP6 COL1A1 COL6A2 DGKZ DTWD2 ECI2 ENTPD7 FAM199X GKAP1 GLB1 MARCHF4 MPND MSMO1 MTERF4 NDNF NPIPA8 PLAT PPP2R5E PRELID3B S100B SLC33A2 SPTBN5 SREBF2 TALDO1 TBCB TIMM44 TMEM165 TMEM220 WDR19 ZFP90
Column: 41467_2025_63880_MOESM1_ESM.pdf-150-RFX8

Genes (43): AHDC1 ATXN3 B4GALT7 C21orf91 C6 CCDC51 COL11A1 COX18 CREB3L1 FAHD2A FZD5 GALE GRIA3 GSTA4 IRF2BP2 KPNB1 MCM2 MRPL20 NBPF3 NDUFA10 NHSL1 NUS1 OTUD1 P4HTM PARD3B PITRM1 PPFIBP1 PRELP RASSF9 RDH11 RHOQ RREB1 SLC38A1 SLIT3 SPOCK2 STAT4 SYNRG TESK2 TMTC1 TXNDC16 UGP2 VEZF1 ZNF286A
Column: 41467_2025_63880_MOESM1_ESM.pdf-151-HAND2-AS1

Genes (44): ANAPC1 AP3S2 BAK1 BCAP29 CACHD1 CCDC28B CCDC86 CIAO2B DBP DPYSL3 ENTREP3 FOXO1 FUCA1 GABRA3 GALC GALNT5 HNMT KCNK12 KCTD16 KLRC1 LRG1 MYO10 NXN OSBPL6 PAK1 PARP4 PPIC PRELID3A PYGL RERE SCUBE1 SERTAD2 SLC1A4 SLC8A1 SPA17 TAF9 TGFBRAP1 TLCD5 TPI1 TTC39C TYMP ZBED1 ZBTB7B ZPR1
Column: 41467_2025_63880_MOESM1_ESM.pdf-152-STXBP4

Genes (41): AMELY APBB2 CACNB1 CAMK2D CAMKK1 CCNC CDC25B CPNE9 CTBP2 DAZL DRAP1 EXT1 FBH1 FERMT1 GLRB GLS IRF9 LPAR1 MAMDC2 NALF1 OR2F1 OXNAD1 PCDHGA4 PRDX3 PXDC1 RARA RASSF4 RELB RIC1 SH3BP4 SLC25A19 SLC26A2 SLC4A3 SMURF2 STOX1 SYMPK TEP1 TNIK TSPAN5 UBTD2 VRK2
Column: 41467_2025_63880_MOESM1_ESM.pdf-153-FLNA

Genes (42): ACVR2A ATP5MJ BBC3 CALM2 CHCHD6 CIT CPD CTNNBL1 CTSB FAM177A1 FEM1B FGF11 FH GLI2 GOLM1 HIP1 HIVEP1 HSPG2 ITGAL LRRC2 MSL1 NAA30 NFKB1 NRP2 PIGO PKP4 POLR2A RBM14-RBM4 RPS6KA5 SASH1 SCARB2 SH3BP2 SLC25A39 SLC25A51 SNRK SOCS5 STARD3 STK32C SUOX TCF12 TRAPPC14 UMODL1
Column: 41467_2025_63880_MOESM1_ESM.pdf-154-ATF6B

Genes (43): AIDA ALDH1L2 ARHGAP10 BST1 CCM2 CCND1 CDYL2 CEBPD CTSD DEPTOR DOK4 ENTPD6 FAM181B FTH1 GNB1 GPR135 GPR162 HIF3A HSD17B7 IFT80 IGF1R KHNYN KIF5B KMT2E LUZP2 MED11 MLLT1 MON1A NMNAT3 NOMO3 NRM PDZRN3 PHLDB3 PRRX1 PYGO1 S100A4 SLC35E2B TAX1BP3 TMED4 USP9Y WWC2 ZNF521 ZNF746
Column: 41467_2025_63880_MOESM1_ESM.pdf-155-DDX60L

Genes (41): AFF2 APCDD1L ATP8A1 BDNF BICRAL CALU CANX CCDC167 CDC25A CENPB CHCHD5 CHN1 DACT1 DGCR8 EFCAB7 ELOA GIPC1 KLHL7 MAN2A2 MAP2K6 MPHOSPH8 MPI NEDD4L NFATC1 NRG2 OCRL PAPSS2 PHEX PPIA RNGTT SETD1B SLC16A1 SLC66A1 SLFN11 SMURF1 TCF20 THSD4 TIMM17B TOR3A UBAP1 WASL
Column: 41467_2025_63880_MOESM1_ESM.pdf-156-MRPL47

Genes (44): CCN4 CDHR1 COBLL1 CREB5 DLG5 DNAJC25-GNG10 DRAM1 DUSP18 ENDOG GDAP2 GOLGA8B GSE1 HECTD1 IFFO2 IL4R INHBE ISCA1 KCND3 KIAA1958 LRFN4 LTAP1 MAPRE2 MCOLN1 MOCS2 MXRA5 NPIPB3 NSUN4 NUBPL PATL1 PIK3C2B PLAGL1 PPM1H RAB2B RNASEL RSU1 RTL5 SAMD4A SAR1B SELENON SLITRK6 TNFRSF10B TSG101 UPF3A ZNF462
Column: 41467_2025_63880_MOESM1_ESM.pdf-157-UBXN7

Genes (44): AACS ADAMTS7 ADCY3 AGRN AMBN AQP9 ASF1B BFSP1 BPI CACNB4 CHST3 CNPY4 CYP26B1 DCP1A DTWD1 FAM229B FBXO6 FOXN3 IDH3G IFI27L2 KCNC4 LIPT2 MED10 MNT NAGA PDGFD PDGFRB PELI1 PKD1 PRDM7 PTCD3 RGMA SMIM30 SS18 TFEB TNPO3 TSPAN4 VCPKMT VSTM4 WDFY2 YBX1 ZNF44 ZP1 ZYX
Column: 41467_2025_63880_MOESM1_ESM.pdf-158-RNF185

Paper: PMC12494973 (part 2 of 3)
